Paper: PMC5029623
Source: Rummagene, which extracts columns of genes from supplementary tables. Genes are given as human symbols even where the study used another organism, and not in the table's order.

Column: oncotarget-07-23239-s002.xlsx-Supplementary_Table_1-Gene_Symbol
Caption: the gene signature associated with vitamin D3-induced differentiation on HL-60 cell line was obtained (**Supplementary Tables 1**)
Genes (352): ABHD2, ACAP2, ACSL1, ACVR1B, ADAM17, ADAM28, ADAMDEC1, ADD3, ADGRE3, AKAP13, AKR1C3, ALOX5, AOAH, AP1S2, APBB3, AQP9, ARRB1, ARRB2, ASAH1, ASAP3, ATF1, ATP2B1, ATP6V1B2, ATXN1, AZI2, BAZ2B, BCL2A1, BCL2L1, BCL3, BCL6, BHLHE40, BMP2K, BMP6, BNIP3L, BTG1, BTG2, C3AR1, C5AR1, CA2, CAMP, CAPN3, CARS2, CCL4, CCNG2, CCPG1, CCR1, CCRL2, CD14, CD1D, CD44, CD52, CD55, CD58, CD86, CD9, CDA, CDK17, CDR2L, CEBPB, CERS6, CFLAR, CFP, CHI3L1, CHST15, CLC, CLEC2B, CLEC4A, CLEC5A, CLEC7A, CLIP1, CLMN, COL7A1, COL9A3, CPD, CPNE7, CPPED1, CR1, CSF2RA, CSF3R, CTSB, CTSD, CTSS, CTSZ, CXCL8, CYLD, CYP1B1, CYP24A1, CYP26B1, CYTIP, DAPK2, DENND2D, DENND5A, DHRS9, DNASE2, DOCK4, DPEP2, DRAM1, DUSP1, DYNLT1, DYSF, EDN1, ELL2, EPAS1, EVI2A, FBP1, FBXL5, FCAR, FCER1G, FCGRT, FFAR2, FGR, FHL1, FIG4, FN1, FNDC3A, FOS, FOXF1, FPR1, FPR2, FTH1, FUCA1, FXYD6, G0S2, G6PD, GADD45A, GADD45B, GBP2, GIMAP6, GK, GK3, GLIPR1, GLRX, GLUL, GNS, GPNMB, GPR65, GRINA, GRK5, HBEGF, HERPUD1, HIF1A, HIF3A, HK1, HLA-E, HP, HPSE, IDS, IFI16, IFNGR1, IFRD1, IGF2R, IL10RB, IL1A, IL1B, IL1R1, ITGAM, ITGB2, ITM2B, ITPR1, ITPR2, JAG1, JUN, JUNB, KCNK5, KCTD12, KIAA0319L, KIAA0513, KLF10, KLF4, KLF6, KRCC1, LAMB3, LAMC1, LCP2, LGALS13, LGALS3, LGALS9, LIG4, LILRA2, LILRB2, LIMS1, LITAF, LPAR6, LPGAT1, LRP1, LTA4H, LTB4R, LY75, LY96, LYN, LYSET, MAFB, MAPK13, MARCHF2, MARCKS, MBD2, MCAM, MCL1, ME1, MEGF9, MGAT4A, MMP24OS, MMP8, MR1, MTHFR, MYO5A, MYO9B, NAMPT, NBR1, NCF2, NCF4, NCOA2, NFKBIA, NINJ1, NOD2, NOTCH2, NPL, NR1I2, NRIP1, NRP1, NUMA1, OGFRL1, OLFM4, OLR1, ORM1, OSBPL11, OSTM1, P2RY13, PADI4, PAPSS2, PCTP, PDGFC, PELI1, PFKFB2, PGD, PHACTR2, PICALM, PILRA, PITX1, PKD2L1, PLEK, PLEKHM1, PLEKHO1, PLEKHO2, PLPPR2, PLXNB2, PLXNC1, PMAIP1, PPARG, PPP1R16B, PPP1R3D, PRAME, PRKAA1, PRKCB, PSEN1, PTGS1, PTPRC, PVALB, QPCT, RAB11FIP1, RAB20, RAPGEF2, RBM47, RCBTB2, RESF1, RGS10, RGS2, RHOQ, RIN3, RIT1, RNF13, RPP25, RUBCNL, S100A6, SAMSN1, SAT1, SDCBP, SEC23IP, SEMA3C, SEMA6B, SERPINA1, SERPINB1, SGK1, SGSH, SH3BGRL3, SHOX2, SIN3B, SLC11A1, SLC15A3, SLC16A3, SLC26A6, SLC2A3, SLC31A1, SLC47A1, SLC5A3, SLC7A7, SMPDL3A, SNN, SNRK, SOAT1, SOX4, SP140, SRPK2, STK38L, STRN, STS, STX3, TACC1, TANK, TBC1D2, TBXAS1, TFE3, THBD, THEMIS2, TIMP1, TK2, TLE4, TLR1, TLR4, TLR8, TM6SF1, TMCC1, TMEM106B, TMEM158, TNFAIP2, TNFAIP6, TNFRSF14, TP53I11, TRAF3IP3, TRAM1, TREM1, TRIM38, TYMP, TYROBP, VEZF1, VLDLR, VNN1, VNN2, VPS37B, VSIG4, VWA5A, WIPI1, WSB1, WSB2, ZBTB20, ZCCHC2, ZFAND5, ZFP36, ZFYVE16, ZNF302, ZNF467, ZNF589

Column: oncotarget-07-23239-s003.xlsx-Supplementary_Table_2-Gene_Symbol
Caption: The naturally active form of vitamin D3, 1α,**2**
Genes (392): ABCA1, ABCC4, ABCE1, ACAA2, ACAT2, ACOT7, ACTL6A, ACVR2A, ADA, ADCY9, ADGRA3, ADH5, ADISSP, ADK, AGPAT5, AHNAK, ALCAM, ALDH18A1, ALDH1B1, ALG3, ANPEP, ARHGAP17, ASNS, AZU1, BAG2, BAHCC1, BCKDHB, BCL11A, BEX1, BNIP3, BOP1, BZW2, C1QBP, C8orf33, CACYBP, CALR, CAND1, CBFA2T3, CCDC86, CCNA1, CCND1, CCNE1, CCP110, CCR2, CCT2, CD81, CDC25A, CDC6, CDC7, CDK4, CEBPZ, CENPU, CEP83, CFD, CHEK1, CHST12, CKS2, CLEC11A, CLNS1A, COA4, COCH, COQ8A, CRYZ, CSE1L, CTNNAL1, CTSG, DCXR, DDX18, DHCR24, DHCR7, DNAAF5, DNAJC12, DNAJC15, DNAJC9, DNPH1, DOCK10, DPYSL2, DROSHA, DSCC1, DTL, DTNA, DUSP7, DYRK2, EBNA1BP2, EBP, EEF1E1, EIF3B, EIF5B, EIPR1, ELANE, ELOVL6, ERLIN1, ESF1, ESYT1, EXOSC2, EXTL2, EZH2, EZR, FAHD2A, FAM117A, FASN, FAT1, FBL, FBXO5, FDFT1, FRY, FUT4, FUT7, FXN, G3BP1, GAL, GALNT3, GALNT6, GAR1, GCAT, GEMIN2, GFI1, GGCT, GINS1, GLMN, GMDS, GMNN, GNB5, GPD1L, GPN3, GRAMD1B, GSN, GSPT1, GTF2H3, GTPBP4, HELLS, HLTF, HMGB1, HMGCR, HMGN5, HNRNPAB, HNRNPR, HSP90AB1, HSPE1, HTATSF1, IARS1, IFRD2, IFT57, IMPDH2, INTS13, IPO4, IPO5, IPO7, ISOC1, ISOC2, ITGA4, ITM2C, KANK1, KCNN2, LAPTM4B, LAS1L, LDLRAP1, LIPA, LMNB1, LPL, LRP8, LSM5, LSM7, LSS, LTF, LYST, LZTFL1, MAP4, MAZ, MCAM, MCAT, MCM10, MCM2, MCM3, MCM4, MCM5, MCM6, MCM7, MDN1, METTL8, MIF, MLC1, MLEC, MPHOSPH6, MRPL16, MRPL19, MRPL3, MRPL33, MRPS27, MRTO4, MS4A3, MSH6, MSMO1, MTHFD1, MTHFD2, MTR, MYB, MYBBP1A, MYBL2, MYC, NAA15, NAE1, NASP, NAT10, NEFH, NHP2, NIP7, NIT2, NKRF, NLE1, NLRP3, NMB, NME1, NOC3L, NOL11, NOL6, NOLC1, NOP16, NREP, NT5DC2, NUCB2, NUDT15, NUP205, ODC1, OGFOD3, ORC1, ORC5, ORC6, PA2G4, PAICS, PAK1IP1, PARP1, PASK, PCLAF, PCYT2, PDCD11, PDCD5, PDE3B, PDE4B, PDIA4, PDIA5, PDIA6, PDSS1, PEBP1, PFAS, PFKM, PHB1, PHGDH, PITPNB, PKP4, PLAC8, PNO1, PNP, POLD1, POLD2, POLE2, POLE3, POLR1E, POLR1G, PON2, PPAT, PPRC1, PRDX1, PRDX4, PREPL, PRKACB, PRKDC, PRPF19, PRPS1, PRPS2, PRTN3, PSAT1, PSIP1, PSMD14, PSMG1, PTGER2, PUS7, PWP1, QPRT, RAD51AP1, RANBP1, RAP1GDS1, RBFA, RBM25, RETN, REXO2, RFC2, RFC3, RLIG1, RNASE2, RNF125, RNGTT, RPL26L1, RPP40, RRP15, RRP1B, RRP9, RRS1, RUVBL2, SACS, SCCPDH, SCD, SDHAF3, SEH1L, SELPLG, SERBP1, SHQ1, SIGIRR, SIGMAR1, SKP2, SLC16A1, SLC17A9, SLC1A4, SLC25A1, SLC29A1, SLC29A2, SLC2A4RG, SLC2A5, SLC39A14, SLC7A1, SLC7A5, SLIRP, SMARCC1, SMC3, SMYD2, SMYD3, SNRPD1, SNRPE, SNRPF, SORD, SPN, SPTBN1, SQLE, SRM, SRP72, SSRP1, SSX2IP, STAR, STT3A, SV2B, SYNCRIP, SYNGR1, SYNJ2, TARBP1, TARP, TASOR2, TBL1XR1, TCF3, TCF4, TCOF1, TENT5A, TENT5C, TFB1M, TFB2M, TFRC, THOP1, TIMM13, TIPIN, TJP2, TMEM14A, TMEM97, TMF1, TPD52, TRAP1, TRIM14, TRIP13, TRMT11, TSEN2, TSLIG3A, TSPOAP1, TSR1, TTC27, TTF2, UAP1, UBE2G2, UBE2N, UBQLN4, UCHL5, UCP2, UNG, URB1, USP1, VARS1, WDR12, WDR18, WDR3, WDR74, WRN, WT1, XYLT1, ZBTB16, ZNRD2
